Paper: PMC11291174
Gene lists read by software from the paper's tables and supplementary files (Rummagene). Names were converted to human gene symbols, whatever the organism studied; row order is not kept.

Column: media-6.xlsx-Sheet1-Preferred_name
Genes (184): TBCC PTCH1 RPL11 BIRC5 COX5A REXO5 TPI1 RPL15 CDC37 RAN POLR3GL UQCRFS1 GOLGA4 RPL23 ADI1 TP53BP1 TXN TIMM8B PET100 SRL KLK7 COX6C PFDN4 SSR3 NCDN DESI1 TXNL4A ABCC4 GART HSP90AB1 GLIS2 BANF1 PPP1R3B FABP5 TSPO BCAN NEUROD6 ATP1B1 TOPBP1 CCT3 CRYAB SFSWAP PSMB6 SDK2 ATRX GULP1 NIPBL ACOX2 SUPT16H CHMP1B MIF4GD POU2F1 UGT2A1 TACC2 TNNT2 OTUD6B SEC61G TRIP11 SNRPE FIBCD1 SUMO2 DOHH TXNDC17 NOL9 SNRPD3 NUP62 PDHA1 ARPC3 NATD1 TAF12 SNX16 SF3B5 NUBP1 ALKBH4 GBE1 ATP6V0E1 RPL4 ABCD3 SSR4 SLC23A2 POLR2E APOD PRKCSH LCT LSM8 RPL31 ACTB EIF3H PCBD2 ITGA7 CUTA CTSB ARPC4 GLRX2 SPCS1 UBL5 HADH CYC1 RPL37A CCT8 GLYATL3 MGST1 PHYHD1 SLC15A1 MYO1H DNAAF2 TK2 DAD1 TOP2B AJM1 RPL21 PCNA SPARC PDCD5 HOXB7 SRXN1 GLUD1 DBI PROM1 EDA PDXK UPF3B IFRD1 METTL6 RPS11 TENT2 NCAPD2 SRSF6 PSMG2 PRKG1 PLPP1 NFKBIA MYORG RPL38 RPL7A LSM7 TRIB2 UFSP2 MDH2 WIF1 NOP10 TIMP3 NHP2 AKR1B1 SNU13 AHCYL1 NOP14 EIF4A2 SRSF2 TENM2 SLC25A3 ATP6V1G1 CHD7 MKNK1 MT-ND1 CALU DDX17 APTX CCDC86 ACTBL2 LSM3 DHRS11 LNPK RPL14 MSC HSD17B4 COL4A5 SULF1 CD109 MYO6 SDHA PSPC1 MT-ND3 NUBP2 GRWD1 GLUL TOR1A CREG1 RPL35A TKT MT-ND6 CYP3A4 HADHA SCG5
